Paper: PMC5259899
Source: Rummagene, which extracts columns of genes from supplementary tables. Genes are given as human symbols even where the study used another organism, and not in the table's order.

Column: 13287_2016_455_MOESM2_ESM.xlsx-Up-regulated-Supplementary_Table_S2_Up-reguated_genes_expression_in_MESP1_positive_cells
Genes (197): ABCC4 ABLIM1 ACSL6 ACSM3 ACSS3 ADAMTS1 ADAMTS4 ADAMTSL2 ADM5 ADRA2C ADRB2 AEBP1 AFAP1L1 AFF3 ALOX12 ALOXE3 AMHR2 ATOH8 AVPR2 BAALC BRI3BP C2CD2L C7orf57 CCDC74B CCDC86 CD1D CD44 CD74 CD8A CD93 CDHR1 CDHR2 CEP41 CFC1B CHRFAM7A CHST1 CITED1 CLDN23 CRABP2 CTCFL CXCR4 CYP27B1 DCHS1 DCPS DDAH1 DEFA6 DGKG DLL3 DPEP1 DYNLT4 DYRK3 EBF2 ECRG4 EFCAB5 EFNA3 EFR3B ELK3 ENPP2 ENTPD1 EPHA4 ETV5 FAM107B FAM53B FAM78B FGF10 FGF17 FGF3 FGF8 FKBP4 FSBP GALNT13 GDF7 GNAI1 GNRH2 GPR22 GPR62 GRP GYS2 H1-10 H2AC25 H2BC18 H4C8 HES6 HLA-DMB HOGA1 HOXA1 HOXD1 HPDL HS3ST3B1 HSBP1 HSDL1 HSFX1 HVCN1 ID3 IGFBP4 ISLR2 ITGA1 JUNB KCNA6 KLHL15 KLHL30 LANCL3 LGR5 LRRN4CL LY75-CD302 MALL MAML3 MIXL1 MPL MYC MYO18B MYO1F NANP NFAM1 NHLH2 NINJ2 NOTCH1 NPY NR2E3 NR3C2 NR4A1 NRP2 OSMR OTUD7A PALM2AKAP2 PAQR9 PARVB PCED1B PCSK5 PENK PFKFB4 PHOSPHO1 PKNOX2 POPDC1 PRCP PRDM1 PREX1 PRKCD PRXL2C PTCHD4 PTER PTGDR2 PTPN3 PTPRM RAB41 RAD54B RAPH1 RASGRP3 RAVER2 RBP1 RD3 REEP4 REG1A RIMS1 RNF39 RPH3AL RUNX3 SHISA6 SHISA8 SIM2 SLC24A2 SLC2A4 SLF2 SOBP SOST SP5 SPAG4 SPN SRGAP2C ST20-MTHFS ST8SIA4 STIM2 STK17A SUSD5 TAS1R3 TBXT TCAP TCF7 TCHP TENM1 TEX29 THSD4 TMEM185A TMEM236 TNFAIP2 TNFRSF11B TNXB TPPP3 TREM2 TXNIP UBE2QL1 USP6NL VAX2 VENTX WFDC3 ZIC1 ZNF385C

Column: 13287_2016_455_MOESM2_ESM.xlsx-Up-regulated-Unnamed_1
Genes (276): ADAMTS1 ADAMTSL2 ADRB2 AEBP1 AFF3 AKR1E2 AKT1 AMFR ANGPTL2 ANKMY1 ANTXR2 AOPEP APCDD1 APLNR ARHGDIA ARSB ASCL5 ASGR1 ASIC2 AXIN2 B4GALT4 BACE1 BAG3 BAHCC1 BBS12 BGN BHLHE22 BICC1 BMP1 BMP6 BPNT2 BTG2 C19orf38 CASZ1 CCDC186 CCDC85A CCL22 CD6 CDX1 CEBPB CEP85L CFL2 CHST5 CIMIP2B CISH CKMT2 CLXN COL27A1 COL6A1 COL9A2 COLEC12 CORIN CPS1 CPXM1 CRYZ CSRNP3 CXCR5 DAB2 DBH DCAF4L1 DCDC2 DEPP1 DHRS3 DIRAS3 DLG1 DLG2 DMRTA2 DOCK11 DUSP18 DUSP4 DYNC1I1 EFHC2 EGFLAM EN2 ETNK1 F8A2 FADS1 FAM89B FBH1 FBP2 FCGR2A FCRLB FKBP14 FNDC3A FOXF1 FOXF2 FPGT-TNNI3K FUT3 GAB3 GLRX GMPR GPHN GPR20 GPX3 GPX7 GREB1 GRIN3A H4C16 H4C3 HABP4 HEPHL1 HERPUD1 HLA-DQB1 HMCN1 HOXA11 HOXA3 HOXA7 HOXB9 HOXC4 HOXC9 HOXD8 HS3ST4 HTR2B IDI1 IL36G IL6ST IPCEF1 ISLR ISM1 ISM2 JSRP1 KAZALD1 KCNJ15 KCNK3 KCP KDM7A KHDRBS3 KLF15 LENG1 LIPG LMF1 LMO2 LPAR1 LPAR6 LRIT2 LRRC4C LY6G6D MAMDC4 MAN1A1 MANF MAP3K1 MAP3K8 MATN1 MBL2 MBOAT2 MBOAT4 MCOLN3 MEGF9 MEX3D MINAR1 MLLT3 MME MS4A6A MUC5B MYO16 MYO1B NEU4 NFYA NKD1 NLRC3 NLRP6 NLRP9 NOTUM NPB OAF ODF2 OSR1 OVCH2 PAPSS1 PAQR5 PCBP4 PCOLCE2 PDE10A PDE11A PDGFC PHOSPHO2-KLHL23 PIAS1 PLAC1 PLCL1 PLCXD2 PLOD2 PLOD3 PLXNA2 PNMA3 POFUT4 PPARD PPP1R15A PPP1R16A PPP1R3E PRDM16 PRDM8 PROX1 PRRT1 PRXL2C RAB30 RAB34 RAP1GDS1 RASD1 RASL12 RCN1 RERE ROCK2 RUBCNL RXYLT1 S100A1 S100A2 S1PR3 SARM1 SCARF2 SCMH1 SCML1 SCT SEZ6L SFN SH3PXD2A SHROOM1 SLC16A11 SLC23A1 SLC25A43 SLC45A2 SLC7A2 SNAPC3 SNTB2 SNX1 SPATA18 SPRYD7 SRARP SRPRA ST3GAL6 STARD8 STAT4 SUN2 SYNM TBXAS1 TERF2IP TFEB TGFB2 TMC8 TMEM192 TMEM231 TMEM53 TMLHE TMOD1 TMOD2 TNF TNFRSF9 TNS4 TOR1AIP2 TP53AIP1 TP53INP1 TRABD2B TRH TSSK1B TTC29 TUBB1 TXNDC2 UFSP1 UGT2B17 USP6NL VAMP7 VAX2 VEGFB VENTX WASHC3 WFDC3 WSB2 YPEL3 ZBTB10 ZC3H6 ZFPM1 ZIC1 ZNF385C ZNF503 ZNF654 ZNF816-ZNF321P ZSCAN1

Column: 13287_2016_455_MOESM2_ESM.xlsx-Up-regulated-Unnamed_2
Genes (103): ACKR5 ADGRL3 ALDH1L2 ANPEP ARL4D ATRNL1 BARX1 BCL6B BDNF BEX5 C11orf87 C1QL3 C1QL4 CA12 CCDC141 CCDC184 CCNE2 CD96 CFC1B CLDN11 CNTFR COXFA4L2 CPLX2 CPM CPNE7 CYP2J2 DDN DES DLL4 DOC2B DUSP1 ETV4 FABP5 FAIM2 FAM110D FAM156B FAM163A FAM90A7 FGF1 FLT3LG FOXS1 FZD8 GDF10 GP1BB GPR143 GPR158 GRIA1 GRM3 HAO2 HCK HOXA2 HR IL17RD IL6 ITGB2 KCNG2 KDR LINGO1 LRRC3B MAPK12 MEIG1 MESP1 MESP2 MYO1H NALF1 NDUFAF6 NGF NRTN PNLIPRP2 PRIMA1 PROKR1 PTPRB PYCARD QRFPR RAPGEF3 RHOH RIGI RORA RTL4 SALL1 SALL3 SERF1A SHE SIRPA SIX1 SKAP2 SPACA4 SPRY4 ST8SIA1 STUM TAGLN3 TCEAL2 TGFA TIPE3 TLR3 TMEM236 TMOD4 TNMD URGCP-MRPS24 USP18 VDR WNT3A ZBTB16

Column: 13287_2016_455_MOESM2_ESM.xlsx-Up-regulated-Unnamed_3
Genes (310): ABCA12 ABCA4 ACE ACSS2 ADCK5 ADGRE2 ADRA1B AGER AGT AJM1 AKAP19 AMOT ANKRD12 ANKRD36 ANKRD36B AP5B1 APOBEC3D APOBEC3F AQP1 ARHGAP27 ARHGAP29 ARID3A ARID5B ARL10 ARPC4-TTLL3 ARSI ATF3 ATF7IP2 B4GALT1 BAMBI BGLAP BHLHE40 BMP7 BTBD18 C15orf62 C20orf96 C22orf23 C9orf153 CABCOCO1 CAMK2A CAPN14 CASP6 CCDC116 CCDC125 CCDC57 CCDC92 CD163 CD37 CD79A CDK15 CEP89 CFAP45 CHAD CHKA CHMP4C CHRD CHRM2 CLEC4A CLIC5 CNR1 COL6A3 COL9A3 COMMD3 CRB2 CSAD CSRNP1 CTSO CTSZ CUBN CYB5A CYP2D6 DDHD2 DGKD DHRS7 DIO2 DIO3 DLX2 DLX5 DLX6 DOK4 DRC5 DUSP8 EDAR EFEMP2 EFNA1 ELOVL1 EMILIN1 ENDOD1 ENDOU ERN1 ESM1 EXPH5 FAM89A FBN2 FBRS FBRSL1 FBXL17 FBXW10 FGF18 FGL2 FKBP9 FNDC9 FOXP2 GADD45A GATA3 GATA6 GDNF GFOD2 GLCE GOLGA7B GOPC GPER1 GPR161 GPR17 GPR83 GPR84 GREB1L GRINA GRM7 GTF2A1L GXYLT2 H4C5 HAND1 HAND2 HAPLN1 HAS2 HGSNAT HHAT HLA-DRA HMBOX1 HMSD HOXA13 HPSE2 HYI ID1 ID2 IFITM10 IFITM5 IL17C IL1R1 IL3RA INPP4B INSL3 IQCN IRF8 IRGQ ISL1 IZUMO1 JUND KANK4 KCNG1 KCNJ8 KCNQ5 KIF26B LBX2 LDLR LNPEP LOXL4 LPAR5 LRP10 LRRC19 LRRC24 LSS LYPD6B MASP2 MGLL MICALL1 MLLT11 MMP14 MRC2 MROH7 MROH8 MSH4 MSS51 MSX2 MTSS1 MTSS2 MUC6 MVK MXD1 MYZAP NAV2 NBPF15 NBPF9 NDRG2 NEDD9 NPFF NRP1 NTF3 NUDT19 NUDT4 NUDT4B OVGP1 OVOL1 PACRG PAQR8 PCDHB10 PCDHB9 PCDHGB7 PCYT2 PDE4D PDGFRA PEDS1-UBE2V1 PGGHG PHYKPL PITX2 PMFBP1 PNPLA7 POGLUT3 PPP1R27 PPP1R3D PRELP PRKD1 PRPH PRR4 PRTG PSD4 PTH1R PTPRU RAB6C RAB9B RAI1 RBM20 RBM44 RCAN3 REM2 RENBP REP15 RGPD2 RHBDL1 RNASE1 RNASE4 RTL5 RUNX1 SACK1B SACK1F SATB2 SCX SDR9C7 SEC31B SERPINB8 SERTAD2 SETD7 SFT2D2 SHROOM4 SLC11A1 SLC16A13 SLC22A23 SLC25A45 SLC25A51 SLC26A4 SLC40A1 SLC44A5 SLCO6A1 SLFN5 SLK SMAD6 SMAD7 SMPD1 SNAP25 SNX32 SPDYE2B SPMIP5 SPOCK3 SPON1 SREBF1 ST3GAL1 ST6GAL2 STARD4 STBD1 STS SYNE3 SYT7 TBX2 TG TGFBI TIPARP TMC6 TMED7-TICAM2 TMEM100 TMEM120A TMEM204 TMEM229A TMEM50B TMEM54 TNFSF13B TNNI3K TPPP2 TRPS1 TSSK3 TTLL3 UCP1 UNC5C VAMP5 VAMP8 WFIKKN1 WIPF1 WNT11 ZBTB5 ZFP30 ZFPM2 ZFYVE16 ZNF385A ZNF436 ZNF568 ZNF641 ZNF703 ZNF823 ZNF836 ZPLD1

Column: 13287_2016_455_MOESM2_ESM.xlsx-Up-regulated-Unnamed_4
Genes (244): ABCG1 ABHD12B ACVR1C ACVRL1 ADAMTS19 AKAP6 ALDH1A2 ALPK1 AMIGO2 AMN1 ANKRD42 APLF ARHGAP20 ARL17B ASB4 ASCL2 ATP6V1E2 B3GALNT2 BAZ1A BLVRA BRD7 C15orf61 C19orf73 CA4 CACNA1I CATSPER4 CCDC170 CD226 CD8B CDADC1 CDC14B CEP112 CFAP161 CHL1 CHRNA2 CHRNA7 CHSY3 CILK1 CKAP4 CKM CLPSL1 CLSTN2 CMKLR1 CNPY1 COLEC10 COTL1 CPA2 CPA4 CPEB2 CSMD3 CTU1 CYP26B1 CYP39A1 DAP DCXR DEFA5 DENND2C DLL1 DMTN DNAI3 DNAJC1 DOCK4 DPF3 DPY19L1 DSCAML1 EBF3 ECHDC3 EDARADD EFHD1 EFNA4 ENTREP3 ERAS ERC2 ERVMER34-1 FAM13A FAM163B FAM169A FAM222A FBLN1 FBXW4 FGF19 FGF4 FGFRL1 FKBP7 FLVCR2 FOXC1 FOXD4L3 FZD1 FZD10 GAA GABRA4 GABRB1 GAL3ST2 GGT5 GGTLC1 GLIS1 GLTP GPC1 GPR149 GPR179 GPR183 GPR82 GRAP GRAP2 H3C12 HES1 HES7 HLA-DQA1 HOXB1 HOXC10 HOXD10 HSD17B7 HSPA6 IER5 IFITM3 IL13RA1 IL1B IL5RA IRF2BP2 ITGA5 ITGA9 ITGB8 ITPKB ITPR1 JUN KCNH1 KCNH5 KCNJ14 KIRREL3 LANCL1 LDLRAD3 LETM2 LMAN1 LPAR3 LRP4 LRRC3 MAFF MAGED4 MAK MAP3K7CL MATN2 MC1R MEST MGST2 MLEC MLXIP MMP2 MNX1 NDP NOD2 NPC1L1 NPW NR0B1 NUP210L PABPC1 PAX2 PBK PCDH19 PER1 PITPNM1 PKD2L1 PLAGL2 PLCB4 PLEK PLGLB2 PLK2 PRAC1 PRAC2 PSORS1C1 PTGR3 PTMS PXK RAC2 RARG RGS22 RHOXF1 S1PR3 SAMD1 SAT1 SCML4 SGCA SH3RF3 SHISAL2B SIL1 SLC10A5 SLC16A3 SLC16A7 SLC2A6 SLC35F2 SLC7A6 SLIT2 SMOC2 SNAI1 SNX18 SPATA31G1 SPHKAP SRGAP2 ST3GAL4 STAB2 STK17B STK31 SULT1C4 TAMALIN TARP TBR1 TBX15 TBX6 TCF20 TENT4A TENT5C TGM3 THAP2 TIFA TLNRD1 TM9SF4 TMED5 TMEM132C TMEM31 TMEM97 TMEM98 TNFRSF10D TRPC3 TRPV4 TSHZ3 TSPEAR TTC39B TTL TTLL13 TWIST2 UAP1 UBAP1L UGT2B15 VIT VSIG8 VWA2 VWCE WDFY3 WNT16 ZDHHC18 ZMAT3 ZNF559-ZNF177 ZNF584 ZNF704 ZSCAN5B

Column: 13287_2016_455_MOESM2_ESM.xlsx-Up-regulated-Unnamed_5
Genes (282): ABHD14A-ACY1 ACACA ACAP3 ACTL10 ACTR1B ADAMTS3 ADGRG6 ADRB1 AFAP1L2 AGO3 AGO4 ALPK3 ALX4 AMER3 ANKRD52 ANXA2R APOBEC2 APOBEC3C APOBEC3G ARHGAP10 ARHGAP31 ATAT1 ATP11A ATP7A B3GNT5 BACH2 BCORL1 BIRC7 BMI1 BRICD5 BTN3A3 C12orf42 C5orf24 C7 CA8 CAPNS2 CBFA2T2 CCDC126 CCDC150 CCDC60 CCND2 CCNO CD14 CD5 CDH11 CDKN1A CDX2 CES1 CES2 CFAP119 CFC1 CHD3 CLCC1 CLK3 COL13A1 COL6A2 CRACD CUEDC1 CYP21A2 CYP2D7 CYP51A1 CYP7B1 DACT1 DAZAP2 DDIT3 DDR2 DHCR7 DKK1 DLC1 DNAAF8 DOK6 EBF4 EEIG2 EEPD1 EFEMP1 EMILIN2 EPB41L3 EPHA5 EVX1 FAM174A FASN FBXL4 FGF9 FMOD FNIP1 FOXD4L4 FSCN1 FURIN GARIN5B GATA2 GATA4 GATA5 GDPD3 GGH GGT1 GGTLC2 GIP GPSM1 GRK4 GSTM3 GYS1 HECW2 HEY1 HEY2 HHIPL2 HMX1 HOMEZ HOOK3 HOXA9 HOXB2 HOXB3 HOXB4 HOXB6 HOXB7 HOXC6 HOXC8 HRC HRH4 HUNK HYAL1 ID4 IER5L IFI27 IFT57 INPP5E INSIG1 ITPRID2 ITPRIPL2 JAKMIP2 KAZN KCTD13 KLF6 KLHDC10 KLHL11 KLHL29 KMT5A KREMEN1 KRT40 LEF1 LHFPL2 LNPK LPIN1 LRIT3 LRMDA LURAP1L LY6G6C LYST MACROD1 MAOA MAP3K20 MATCAP2 MBTPS2 MCC MID2 MIDEAS MPIG6B MPO MPP1 MSX1 MTMR4 MYH6 MYH7 MYO1D N4BP2L1 NAIP NCAM1 NCR3LG1 NDUFAF3 NEU1 NFKBIZ NOG NOX3 NOX5 NSDHL NUAK1 NXPE2 OPRD1 OR10AD1 P4HA1 P4HA2 PAGE4 PCDH17 PCDHB12 PCDHB13 PCDHB16 PCDHB3 PCDHB8 PCDHGB3 PDGFRB PDLIM4 PDP2 PDZRN3 PDZRN4 PEX6 PGF PITX1 PNMA6A POLG PRH2 PRICKLE3 PRSS12 PRSS23 PTCH1 PYGO1 RAB31 RAB32 RGPD1 RGPD6 RGPD8 RILPL1 RIMBP3C RIPOR1 RNASEK RNF145 RNF217 RNF43 RNF6 RP9 SAMD11 SCAPER SCD SELENBP1 SELENOO SGCG SLC25A27 SLC29A2 SLC35F6 SLC35G5 SLC39A4 SLC8A3 SLCO2A1 SLITRK5 SMAD9 SMYD2 SNAI2 SNX20 SP6 SP7 SPACDR SPATA31F1 SPTLC3 SRRM5 SSTR4 STRA6 STT3B STX3 SUN3 SUSD1 SYNE4 SYNJ2BP-COX16 SYT15 TBX18 TBX3 TBX4 TCEA3 THBD THPO TMTC4 TNFAIP3 TNFSF12-TNFSF13 TRIL TRIM17 TRIM69 TSHZ1 TTPA TUSC1 TXNRD3 UAP1L1 UNC13C WNT5A WNT5B ZAP70 ZFP2 ZNF276 ZNF300 ZNF454 ZNF516 ZNF711 ZNF771 ZNF831 ZNRF3 ZSWIM6

Column: 13287_2016_455_MOESM2_ESM.xlsx-Up-regulated-Unnamed_6
Genes (219): ABCG2 ACKR3 ACP3 ACSF2 ACTC1 ADAM29 ADAMTS18 ADAMTS6 ADCY7 AKR1C2 ANG ANKRD44 APBB1IP ARMH1 ATG9B B3GNT8 BMP4 BMPER C10orf95 C19orf18 CACNA1C CCDC3 CCNB3 CDH17 CELF6 CEMIP CERCAM CHRNG CLCN5 CNTN5 COL6A6 COX4I2 CPA6 CPLX1 CRH CSGALNACT1 CYP24A1 DACH1 DDC DIRAS2 DLX1 DLX3 DNAAF1 DNAH10 DNAH2 DNAJC15 DSP DUOX2 DUSP2 ERP27 EVA1A FAM110B FAM151A FGFBP1 FILIP1L FOSL2 FREM1 FREM2 GADD45G GALNT15 GARIN1A GBGT1 GDF6 GFRA2 GLDN GLUL GOLGA8A GOLGA8B GPR155 GPR157 GPR35 GPR55 GRK5 GSTA1 GUCY1A1 HDC HECA HGF HGFAC HOPX HSF4 IGDCC3 IGF2 IMPG1 INO80B INSC IRX6 KAT2B KCNAB1 KCNMA1 KDM6B KIFAP3 KLF5 KLHDC1 KRT19 KRT9 LCP1 LGALS3 LILRA6 LIX1 LMO7 LMX1B LOXL1 LPCAT2 LRATD1 LRP1B LRRN4 LTBR LTC4S LTK LYPD6 MITF MTMR11 MYL3 MYLIP NABP1 NCOA7 NDNF NDRG1 NECTIN4 NELL1 NHERF4 NLRP3 NRXN3 OR2A7 PDE7B PERM1 PGM5 PKP1 PLA2G2A PLA2G4A PLAGL1 PLB1 PLEKHN1 PMP22 PNLDC1 PPFIBP1 PRDM6 PRR5-ARHGAP8 PRRT4 PRRX1 PRSS50 PSTPIP2 PTGER3 PTGS2 PXDC1 RANBP10 RASGRP1 RASSF9 RCSD1 RESF1 RGCC RGS4 RHOB RHOBTB3 RIPK4 RNASE6 S100A14 S100A3 SCUBE3 SELL SEMA3B SERINC5 SESN3 SGPP1 SH3RF2 SHD SHOX2 SLC12A4 SLC16A4 SLC6A6 SLC9A2 SOX6 SOX9 SPDYE5 SPDYE6 SPIN4 SPMAP2L SPSB1 SPSB4 SRGAP2B STKLD1 SYNPR TAGAP TANC1 TBC1D28 TBX20 TBX5 TCF21 TF THBS3 TLR9 TMEM106A TMEM238 TMPRSS13 TMPRSS4 TP63 TPD52L1 TRIM29 TRIM73 TRMT9B TRPM5 TRPM7 TRPV2 TSC22D2 TWIST1 TXK TYMP UNC5B UTS2R WDR86 WLS WNT6 XIRP1 ZFHX3 ZFP36 ZNF587 ZNF750 ZNF804A

Column: 13287_2016_455_MOESM2_ESM.xlsx-Down-regulated-Supplementary_Table_S2_Down-reguated_genes_expression_in_MESP1_negative_cells
Genes (215): ADAM28 ADGRD1 ADGRG1 AFP ALDH1A1 ALPP AMER2 ANGPT1 ANK3 ANKRD34B ANXA1 ANXA3 ANXA8L1 APBA1 APOA1 APOB ARAP2 ATP2C2 B3GALT4 BHMT BMP2 BNC1 BNC2 BRINP2 C11orf52 C1orf210 C20orf203 CACNG6 CAMK1G CASQ1 CBLC CCDC149 CCNI2 CDKN2B CDRT4 CGN CLDN9 CLIP4 CNGA4 CRB3 CREB5 CRYBG2 CSF2RA CTSV CTTNBP2 CXCL12 CXCL14 CYP1B1 CYP4X1 DENND1C DNAI1 DNMBP DOCK8 DRC11 ELMOD1 EMP1 ENTPD3 EPN3 EYA1 F13A1 F2 FAM111A FAT2 FBP1 FER1L6 FLRT3 FNDC4 FTCDNL1 GABRQ GALNT18 GASK1B GDPD5 GFRA1 GPNMB GPR39 GPR87 GPRC5A GRAMD2B GRHL1 GRM1 HID1 HNF4A HPD HS6ST3 ICA1 IGFBP3 IGFBP7 IRX4 ITGB4 ITIH5 KCNK1 KCNK12 KCNN4 KCNS1 KIAA1217 KIAA1671 KLK6 KRT7 LACC1 LAMB3 LHFPL6 LIMS2 LMO1 LRATD2 LRRC15 LY6K LYPD1 MAB21L2 MAP7 MARVELD3 MB MBP MCHR1 MEIS2 MMP23B MRGPRF MTTP MYL7 MYOF NCALD NMNAT2 NOS1 NOSTRIN NOXA1 NWD2 NXPH2 OLFML1 OVOL2 P2RY2 PAK6 PCDH11X PCDHA7 PCP4L1 PDE3A PDZD2 PLA2R1 PLAC9 PLEKHD1 PLEKHG1 PLEKHG6 PLPPR4 PLXDC1 PPL PPP1R36 PRSS16 PTCHD1 PTGFR RAB17 RAB37 RARB RASEF RASGRF1 RASSF10 RASSF6 RBAK-RBAKDN REEP1 RHBG RSPO2 RUNX1T1 RYR1 SAMD4A SCN9A SLC13A4 SLC15A1 SLC16A6 SLC1A3 SLC37A1 SLC41A2 SLC8A1 SLC9A9 SLITRK6 SMTNL2 SOX14 SPINK2 SRGAP3 ST14 STARD13 STRC STYK1 SULF1 SVOPL SYNPO SYNPO2 SYTL5 TAFA4 TCIM TCP11L2 TFAP2B TFAP2C TFPI TGFB3 TGM2 TICAM2 TINAGL1 TLR6 TMC5 TMCC3 TMEM144 TMEM200A TMEM266 TMPRSS2 TNNT2 TOGARAM2 TRIML2 TSPAN2 TXNRD3 UNC45B UPK1A VEPH1 VIL1 VIPR2 VSTM2L VTCN1 WIPF3 ZNF385D

Column: 13287_2016_455_MOESM2_ESM.xlsx-Down-regulated-Unnamed_1
Genes (245): AARD ABCC8 ACAP1 ACBD7 ACSBG1 ADAM23 ADCY2 ADCYAP1R1 ADGRB2 ALDH1A3 ANGPTL4 ANK1 ANKRD35 ANKRD45 AOX1 APLN ARHGAP22 ASB9 ASRGL1 ATCAY ATP10A ATP1A3 B3GAT1 BARHL1 BMERB1 BRSK2 BTNL9 C1QTNF2 CACNA1A CACNA1B CACNA1H CACNG7 CAMK2N2 CAMKV CARD10 CCL25 CCL26 CD200 CD34 CDH23 CFAP77 CFAP91 CHGA CHRDL1 CHRNA3 CHRNA4 CLDN5 CLEC10A CNMD CNTNAP3 CNTNAP3B CNTNAP5 COLGALT2 CORO2B CPEB1 CRABP1 CRX DCLK1 DDX25 DGKI DLK1 DNER DNMT3B DOCK10 DRAXIN EFCAB12 EGLN3 EIF4E1B ELAVL3 ENHO ENTREP2 EOMES EPHA8 EPHX4 ETV1 FABP6 FAM107A FAM53A FBLL1 FIMP1 FLT4 FNDC10 FNDC5 FOSL1 FRAT2 FXYD1 FZD7 GABRA5 GABRB3 GAL GAL3ST3 GALR2 GDF3 GFAP GLB1L3 GNAZ GPC4 GPHA2 GPR176 GPRC5B GRID2 GRM4 HAS3 HESX1 HHIP HMGCLL1 HMX2 HPCAL4 HTR3A HTR6 IFI6 IRS4 IRX1 KCNC1 KCND2 KCNH6 KCNK10 KCNN3 KIF19 KIF5A KLKB1 LAMP5 LCK LKAAEAR1 LRAT LRIG1 MAFA MAN1C1 MAPK8IP2 MAST1 MATK MEGF10 MEGF11 MFNG MGARP MN1 MPPED1 MYCL MYT1 NALF2 NBPF15 NCAN NFIA NKAIN4 NLRC5 NOVA2 NPAS1 NPR1 NPTX2 NR2F1 NR3C1 NRIP3 NTN1 NTS ODAD2 OLFM1 P2RX5 P2RY1 PAPSS2 PCBP3 PDE1B PDZD4 PGA3 PIK3R5 PIM2 PLAU PLCH1 PLP1 PLXNC1 PODXL2 POPDC3 POU5F1 PPARGC1B PPM1E PPP1R1B PPP2R2C PPP4R4 PRDM14 PRMT8 PTGES PTPRN2 PVALB RAB3C RAP1GAP RASD2 RET RGMA RGS17 RHBDL3 RHCE RNF125 RPGRIP1 RPP25 RTN4RL2 SCN2A SCN4B SEMA4A SEMA6B SFRP2 SGCD SHISA2 SHISA3 SIX3 SLC13A3 SLC16A12 SLC1A6 SLC30A3 SLC6A12 SLC7A10 SMIM43 SMN2 SP8 SPON2 SRRM3 STAC2 STXBP5L SULT1C2 SUSD3 SYN3 SYT11 SYT12 SYTL2 TGFBR3L TIMP4 TLCD3B TMEM132D TMEM179 TNFRSF1B TNFRSF8 TNNT1 TOX3 TSPAN7 USP44 UTF1 VASH2 VRTN WFIKKN2 WIF1 WNK2 WSCD1 ZDHHC22 ZIC3 ZNF365 ZNF732 ZSCAN10

Column: 13287_2016_455_MOESM2_ESM.xlsx-Down-regulated-Unnamed_2
Genes (313): ACSS1 ACTA1 ADGRA1 AGPAT3 AHR AKAP7 ALOX15 ANGPTL1 ANKDD1B ANKRD29 ANKRD63 ANO1 APCDD1L APOL2 AQP4 ARHGEF16 ARSG ATP6V0E2 AXDND1 AXL BCAM BEST4 BTBD8 C1QTNF1 C1orf115 C1orf226 C2orf15 CADM4 CADPS2 CAGE1 CALCRL CAPN6 CASP10 CCDC13 CCDC24 CCDC88B CCKBR CCR7 CDCP1 CFD CFTR CLCN1 CLDN3 CLDN6 CLEC14A CLEC18A CNTN3 CNTNAP2 COBL COL12A1 COL7A1 CPXM2 CPZ CRACR2A CRACR2B DBNDD2 DCDC1 DCLK2 DDIT4L DDX60L DGKK DHRS2 DOCK3 DOP1B DPP4 DRD2 EDNRB EML5 ENPP3 ENPP5 ENTREP1 EPHA1 EPHA7 EPHB6 EPPK1 EPS8L1 ERBB3 ERN2 ESPN ESRRB ESRRG ETS1 ETV3L EXOC6 FAM110C FAM133A FAM184A FAM20A FAT3 FBLN5 FBXO2 FBXO25 FBXO44 FBXW12 FERMT1 FGA FGFR2 FOXJ1 FOXP1 FRK FUT2 FUT9 GALNT17 GALNT5 GAP43 GATM GCA GCNT2 GFRA3 GJB3 GLRB GLYATL1 GNAO1 GRAMD1C GRB7 GRPR GUCA1A HIVEP3 HNMT HOOK1 IKZF1 IL2RB IRX3 ITGA11 ITGA2 ITGA3 KBTBD11 KCNB1 KCNH4 KCNIP1 KCNK2 KCNK6 KCNN2 KCTD19 KIF1A KIF21A KLHDC7A KLHL36 KSR2 LAMP3 LCTL LDLRAD4 LEFTY2 LGALS12 LGR6 LMOD1 LOC391322 LOC728743 LONRF2 LRFN2 LRRN1 LUZP2 LY6H LYRM9 MACROD2 MAL2 MANSC1 MAP2 MCF2L2 MGAT4A MICAL2 MIP MISP MLPH MMP19 MMRN1 MRO MYH14 MYH7B MYO5C NAALAD2 NBEA NFASC NFE2L3 NHSL2 NLGN4X NLGN4Y NLRP2 NOS1AP NPPB NPY1R NR2F2 NT5E NTRK1 NTRK3 NUAK2 OCLN OPRK1 OXCT2 PADI2 PAK3 PAPPA PARD3B PAX9 PBX1 PCDH11Y PCDH8 PCDHA11 PCDHAC1 PCDHB6 PDGFB PDPN PGCKA1 PHLDA1 PHOX2A PIGZ PKHD1 PLA2G4D PLAT PLD5 PLEKHA7 PLG PLXDC2 PLXNA4 PODXL POU4F1 PRH1 PRKCG PRKG1 PROM1 PRR29 PSD2 RAD9B RASAL1 RASSF2 RASSF4 RBM11 RBM47 RELB RETREG1 RHPN1 RIMKLA RIMS3 RIPOR2 RND2 RNF128 ROR1 RSPH1 RSPH4A SAMD10 SAMD12 SAMD3 SCNN1A SDCBP2 SDSL SEMA6D SERPINF2 SERTM1 SFXN3 SH3GL2 SHANK2 SLC16A9 SLC22A31 SLC25A18 SLC44A3 SLC7A11 SLC7A4 SLC9A7 SLFN12 SMOC1 SNTN SOD3 SORBS2 SOX17 SP110 SPINK1 SPRED3 SRCIN1 SSTR1 SVIP SYNGR2 SYT10 TAFA2 TAGLN TAL2 TCF7L2 TDRD7 TEKT5 TENT5B TFCP2L1 THRB TJP2 TJP3 TLCD4 TLE2 TMC7 TMEFF2 TMEM106C TMEM132B TMEM132E TMEM163 TMEM178B TMEM190 TMEM255A TNC TNFRSF12A TNIK TOX2 TRIM9 TXNRD2 UGP2 USH1G VWA5A VWF WDR88 WNT7B WWC1 XG ZFHX2 ZMAT1 ZNF185 ZNF469 ZNF512B

Column: 13287_2016_455_MOESM2_ESM.xlsx-Down-regulated-Unnamed_3
Genes (331): ABCA3 ABLIM2 ACACB ACE2 ACKR1 ACOX2 ACTG2 ACTN3 ADAM21 ADAMTS16 ADGRG2 ADM AGBL3 AIFM2 AIFM3 AMZ1 ANKK1 AP1S2 AP1S3 APOL6 APOLD1 ARFGEF3 ARHGEF28 ARHGEF6 ARL11 ARTN ASCL1 ASPNAT ASTN1 ATP6V0A4 ATP6V1G2 ATP8A2 B3GALT5 B3GAT2 B3GNT7 BICDL1 BMAL1 BST2 BTN3A1 C16orf54 C1QL2 C1QTNF9 C1orf21 C2CD4C C6orf132 C6orf141 CALB2 CARD11 CAV2 CAVIN1 CAVIN3 CBX7 CCDC181 CD109 CD164L2 CD24 CD36 CDC42EP3 CDH5 CDH8 CELSR1 CELSR2 CEND1 CHADL CHGB CHRNB2 CHST9 CLDN1 CLEC18B CLEC18C CLGN CLU CNGA1 CNTN1 COX6B2 CPO CRHR2 CRIPTO3 CRYM CX3CL1 CXCL16 CXXC4 CYP1A1 CYP2S1 CYP46A1 CYRIA DACT2 DBNDD1 DCX DGKB DLEU7 DPP6 DPYSL3 DRC10 DRC4 EBF1 EDN2 EHD2 ENKUR ENPP4 ENTPD2 EPHA3 EPHX3 ERBB2 FAAH2 FAM131C FAM13C FAM167A FAM47E FAM47E-STBD1 FAT4 FGD4 FHAD1 FILIP1 FLT1 FMNL1 FOXO1 FRMD3 FRY FRZB FZD2 GABRR1 GALNT12 GASK1A GLI1 GLI2 GLS2 GNA14 GNG11 GPM6B GPR160 GPR19 GULP1 HCN4 HDAC9 HRK HTR1D HTR2C IGFBP5 IGSF1 IGSF5 IGSF9B IKZF3 IL32 IQGAP2 IRF2BPL IRF5 ISG20 ITPR3 JADE1 JAKMIP3 KCNA3 KCNF1 KCNJ11 KCNQ1 KLHL10 KLHL32 KLHL4 KLK13 LAMA4 LGI4 LHX4 LMO3 LPL LRGUK LRP2 LTBP2 MAGI2 MAPK10 MB21D2 MDGA2 MEIS3 MGAT5B MIF4GD MMP17 MMP24 MPV17L MRAP2 MT1E MT1F MT2A MTMR7 MYEOV MYH11 MYO10 MYOM3 NAP1L3 NCCRP1 NEDD4L NFIB NLRP7 NMRK2 NODAL NOS2 NPAS3 NR5A1 NRCAM NRG2 NRN1L NTN5 NTNG2 NTRK2 NUP210 NUTM2F OPCML OTX1 PABIR3 PACSIN1 PADI3 PARD6A PARP9 PBX3 PCDH1 PCDHAC2 PCLO PDGFA PDGFRL PDLIM3 PGAM2 PGPEP1 PHYHIPL PID1 PIK3CD PIP5KL1 PITPNM3 PKD1L2 PKDCC PKN1 PLAAT3 PLAAT5 PLCH2 PLCL2 PLEKHA6 PLK5 PLS3 PNCK PNPLA5 POU2F2 POU3F2 PPM1N PPP1R3B PPP2R2B PRODH PRR5L PTN PTPRJ PYGM RAB36 RAB40AL RARRES2 RDH12 RFPL1 RHPN2 RILP RND1 RNF144B RPH3A RSPH10B S100A16 SBK1 SCG5 SCHIP1 SEL1L3 SEMA3A SEMA3E SERPINE1 SFMBT2 SFRP1 SFRP5 SGMS2 SGSM1 SHANK1 SLAIN1 SLC15A2 SLC29A1 SLC43A2 SLC52A3 SLC66A3 SLC6A11 SLC8A2 SLC8B1 SLCO4A1 SLFN11 SLITRK3 SMIM3 SMPDL3B SNTB1 SNTG2 SP140 SPARCL1 SPATA6L SPEF1 SPI1 SPTBN4 SPTSSB SSC5D SST STC2 SULT2B1 SVOP SYNGR3 SYNJ2 SYT2 SYT9 TAP1 TCF7L1 TDRKH TEK THSD7A THY1 TLR4 TMEM221 TMEM35A TMSB4X TRERF1 TRIM2 TRPC4 TSLIG3C TTYH2 TUBB4A UCN2 UNC80 USH2A VAT1L VGLL3 WNT2B WNT4 ZMYND10 ZNF177 ZNF219 ZNF608

Column: 13287_2016_455_MOESM2_ESM.xlsx-Down-regulated-Unnamed_4
Genes (364): ABI3 ABLIM3 ABTB3 ACADSB ACOXL ADAMTS8 ADRA1A AGAP2 AHNAK2 AIM2 AK5 AKNA ALKAL2 ALOX12B AMBP AMIGO1 ANK2 ANKRD18A ANKRD24 ANO3 ANXA8 AP3B2 APC2 AQP3 ARHGAP18 ARHGAP23 ARHGEF15 ASB2 ASS1 ATL1 ATP1B2 ATP2B2 ATP6V1B1 B3GALT1 BATF2 BCL11A BEAN1 BEND4 BEST2 BEX2 BMAL2 BSN BSND C16orf96 C1R C1orf94 C2CD4B C2orf81 C3 C4orf36 C6orf118 CA11 CACNA1G CADM2 CALCR CAPS2 CAV1 CCDC63 CCL3L3 CD82 CDA CDCA7L CELF2 CELF5 CER1 CHODL CHRNB4 CKMT1A CKMT1B CLYBL CNIH3 CNNM1 COL14A1 COL5A3 COL9A1 CPT1A CRIPTO CSMD2 CXCL1 CXCL3 CYFIP2 CYP26A1 DAB1 DAZL DDX60 DGAT2 DHDH DISP3 DLEC1 DNAAF3 DOCK2 DOK2 DPPA4 DPYSL5 DRD4 DTX1 E2F2 EAF2 EBI3 EFCAB10 EFCC1 EIF4E3 ELAPOR1 ESAM ETNPPL ETV7 F2RL2 F8A2 FA2H FAM124A FAM131B FAM174B FAM20C FAM3B FBXL13 FBXL16 FCHO1 FEZ1 FEZF1 FGF23 FGF5 FGFBP3 FHDC1 FLI1 FMN2 FOXE3 FOXL2NB FUCA1 FXYD6 FZD5 GABBR2 GAD2 GAL3ST1 GALNT9 GARIN1B GDAP1 GDAP1L1 GIPC3 GLB1L2 GLDC GLIPR1 GPR153 GPRIN2 GRIA4 GRID1 GRIK3 GRIK4 GRIK5 GRIN2B GSTO2 HAP1 HBQ1 HCLS1 HECW1 HHEX HRH2 HS3ST2 HS3ST5 HSD11B2 HYKK IDO1 IFI35 IFIT1 IGFBP6 IGFBPL1 IGSF21 IL1A IRX2 IRX5 ITGA6 KCNG3 KCNIP2 KCNK17 KEL KHDRBS2 KHK KISS1R KLHDC8A KLHL14 KLK10 LARGE2 LDHC LDHD LEFTY1 LGR4 LHFPL4 LINGO3 LITAF LRIG3 LRRC4B LRRN3 LRRTM1 MADCAM1 MAOB MAP6 MAP7D2 MCF2L MCTP1 MEOX1 METRN MMP25 MMP9 MYADML2 MYBPC1 N4BP3 NANOG NCAM2 NEFM NFIX NGFR NHLRC1 NIBAN1 NKAIN1 NLGN1 NLGN3 NME5 NPAS2 NPTX1 NR5A2 NRXN1 NRXN2 NUDT7 OGDHL OLFM3 OLFML2A OTX2 PAPLN PAX6 PCDHGA10 PDK4 PGA4 PGA5 PIPOX PLEKHB1 PLLP PLPP2 PLXNB3 PNMA2 PNMA8B PODNL1 POU2AF3 POU2F3 POU3F1 POU5F1B PPM1J PPP1R16B PPP1R1A PRKCB PROC PROK2 PRRT3 PSMB8 PTGDR PTPRN PTPRO RAB6B RABGAP1L RAP1GAP2 RASAL3 RASGEF1C RASGRP2 RBP7 RDM1 REEP6 RFX4 RGS11 RGS9 RHD RTN4RL1 RUNDC3A SALL2 SAMHD1 SCAMP5 SCARF1 SCG3 SCGB3A2 SCN1A SCUBE2 SEC14L5 SEMA5B SERPINF1 SH2D3C SHFL SHISAL1 SIT1 SKIDA1 SLC16A14 SLC1A1 SLC22A3 SLC24A3 SLC24A5 SLC25A21 SLC35F3 SLC38A3 SLC38A4 SLC45A1 SLC51A SLC5A5 SLC9B1 SLFN13 SMIM10 SMKR1 SORL1 SOX2 SOX3 SPATA12 SPIB SPMIP6 SPP1 ST8SIA3 STAMBPL1 STK32B STK32C STOML3 STOX1 SYT6 TCERG1L TCL1B TERF1 TESC TFPI2 TGIF2-RAB5IF THBS2 THSD7B TIGD3 TKTL1 TLDC2 TLE6 TM4SF1 TM7SF3 TMEM121 TMEM121B TMEM145 TMEM178A TMEM212 TMEM253 TMEM63C TNN TNNI3 TOX TPSG1 TRIM22 TRIM24 TRIM6-TRIM34 TRPC6 TRPM2 TSGA10IP TSPAN18 TTBK1 TTYH1 UNC13A UNC5A UNC79 VGF VSNL1 WASHC2A WNT10B WNT8B XKR9 ZIC2 ZIC5 ZNF280A ZNF483 ZNF488

Column: 13287_2016_455_MOESM1_ESM.docx-0-Gene
Genes (27): BMP7 CD34 CDH5 CXCR4 ETV2 FLT1 FOXC1 GAPDH GATA2 GATA4 ID1 KDR MESP1 NANOG NKX2-5 PAX6 PECAM1 POU5F1 S1PR1 S1PR2 S1PR3 SOX17 SOX2 TAL1 TBX5 TBXT TGFB1
